Source: Rummagene, which extracts columns of genes from supplementary tables. Genes are given as human symbols even where the study used another organism, and not in the table's order.

Genes (22): DKK4, LGR5, FZD10, IHH, DKK2, RSPO2, FZD4, FZD6, DKK1, RSPO4, POU5F1, LGR4, DKK3, RSPO3, CTNNB1, AXIN2, CCND1, LGR6, MYC, SOX2, RSPO1, NANOG
Column: mmc1.docx-1-Gene

Paper: PMC8592926
